Paper: PMC13192282
Gene lists read by software from the paper's tables and supplementary files (Rummagene). Names were converted to human gene symbols, whatever the organism studied; row order is not kept.

Column: v1.xml-Table_2-Gene
Genes (9): COMP SLC26A2 FGFR3 ALPL COL2A1 SOX9 COL1A2 TRPV4 COL1A1
